Paper: PMC12241572
Source: Rummagene, which extracts columns of genes from supplementary tables. Genes are given as human symbols even where the study used another organism, and not in the table's order.

Column: 41598_2025_9937_MOESM1_ESM.xlsx-List_of_lactylation_sites-Unnamed_4
Genes (1211): ABCE1, ABCF1, ABLIM1, ACAP2, ACIN1, ACLY, ACO2, ACOT9, ACSF3, ACTB, ACTN1, ACTN4, ACTR2, ADAR, ADK, ADNP, ADSS1, AFAP1, AGFG1, AGR2, AHCTF1, AHNAK, AHNAK2, AHSA1, AIF1L, AIFM1, AIMP1, AIP, AKAP1, AKAP12, AKR1B1, AKR1B10, AKR1C1, AKR1C2, AKR1C3, ALDH1A1, ALDH2, ALDH3A1, ALDOA, ALKBH2, ALYREF, ANKZF1, ANLN, ANP32A, ANP32B, ANP32E, ANXA1, ANXA2, ANXA3, ANXA4, ANXA5, AP2A1, AP3S1, APEX1, API5, AQR, ARCN1, ARHGAP5, ARHGDIA, ARID1B, ARID3A, ARIH1, ARL3, ARL6IP4, ARL6IP5, ARMC1, ARNT, ARPC1B, ARPC2, ARPC4, ARPC5, ARPIN, ARPP19, ASCC1, ASCC3, ASPH, ATF1, ATP1A1, ATP2A2, ATP5F1A, ATP5F1B, ATP5F1E, ATP5PD, ATP5PO, ATP7A, ATRX, ATXN1L, ATXN2L, BACC1, BAG2, BAZ1B, BBX, BCAP31, BCCIP, BCL9L, BCLAF1, BOD1L1, BORCS5, BPTF, BRCC3, BRD3, BRD4, BRIX1, BRMS1L, BROX, BRPF1, BTAF1, BTF3L4, BZW1, BZW2, C11orf98, C19orf53, C1orf116, C9orf78, CA12, CACYBP, CALD1, CALM1, CALM2, CALM3, CALR, CAMK2G, CAMTA1, CANX, CAP1, CAPZA1, CAPZA2, CAPZB, CARD6, CASP7, CAST, CAT, CAVIN2, CBLL1, CBX3, CBX5, CC2D1A, CCDC124, CCDC86, CCDC9, CCM2, CCNA2, CCNK, CCNT2, CCT2, CCT3, CCT5, CCT6A, CCT7, CCT8, CD2BP2, CD44, CD46, CD55, CDC42, CDC42BPB, CDK12, CDK13, CDK2, CDK5, CDYL, CEBPB, CEBPZ, CELF1, CEP41, CFDP1, CFL1, CFL2, CGGBP1, CHAMP1, CHD1L, CHD3, CHD4, CHD8, CHERP, CHMP1B, CHMP2A, CHMP2B, CHMP4B, CHORDC1, CHRAC1, CIAPIN1, CIC, CISD1, CKAP4, CLASP2, CLASRP, CLINT1, CLIP1, CLTA, CLTB, CLTC, CLTCL1, CMAS, CMTR1, CNN2, CNN3, CNOT1, CNOT12, CNOT3, COG1, COIL, COPA, COPS4, COPS7B, COPZ1, CORO1B, CORO1C, COTL1, COX4I1, COX5A, CPLX2, CPS1, CPSF1, CPSF6, CREB1, CREBBP, CRTC3, CSE1L, CSRP1, CSTB, CTBP2, CTCF, CTNNA1, CTSD, CTTN, CUL1, CUL3, CUL4A, CUL5, CWC15, CYB5R3, CYCS, CYFIP1, CYP1A1, CZIB, DAZAP1, DBI, DBNL, DCAF1, DCPS, DCTN2, DCTN6, DCUN1D5, DDT, DDX1, DDX10, DDX17, DDX21, DDX24, DDX39A, DDX39B, DDX3X, DDX41, DDX42, DDX46, DDX5, DDX52, DEK, DENND1A, DENR, DFFA, DGCR8, DHX15, DHX29, DHX37, DHX9, DIDO1, DKC1, DLD, DNAJB1, DNAJC12, DNAJC13, DNM1L, DNMT3A, DOCK5, DPF2, DPP9, DPYSL2, DR1, DRG2, DSP, DSTN, DTX3L, DYNC1I2, DYNC1LI2, EBNA1BP2, ECH1, ECHDC1, EDC4, EDF1, EEF1A1, EEF1D, EEF1G, EEF2, EFHD2, EHBP1, EHD4, EHMT1, EHMT2, EIF2A, EIF2S2, EIF2S3, EIF3A, EIF3B, EIF3C, EIF3CL, EIF3D, EIF3G, EIF3J, EIF3L, EIF4A1, EIF4A3, EIF4B, EIF4G1, EIF4G2, EIF4H, EIF5A, EIF5A2, EIF5AL1, EIF5B, ELOA, ELOC, EMD, EML4, ENAH, ENO1, ENSA, EPB41L1, EPHX1, EPRS1, ERC1, ERCC3, ESD, ESF1, ETFA, ETFB, EXOC4, EZR, FABP5, FAM107B, FAM120A, FAM169A, FAM50A, FANCD2, FARSB, FBL, FBN1, FBRS, FCGR1A, FEN1, FHIP2A, FIP1L1, FKBP3, FKBP4, FLNA, FLNB, FLYWCH2, FNBP1L, FNBP4, FOXK1, FOXK2, FRG1, FTL, FTSJ3, FUBP1, FUS, G6PD, GANAB, GAPDH, GATAD2A, GATAD2B, GBF1, GBP1, GCLM, GCN1, GDI2, GEMIN5, GIGYF1, GIGYF2, GINS3, GIPC1, GLUD1, GMFB, GMPR2, GNE, GNG12, GNL3, GOT2, GPATCH8, GPI, GPKOW, GPN1, GPRC5A, GSE1, GSTO1, GTF2E2, GTF2F1, GTF2I, GTF3C1, GTF3C4, GTPBP4, H1-10, H1-2, H1-4, H2AC12, H2AC14, H2AC17, H2AC7, H2AX, H2AZ1, H2BC11, H2BC13, H2BC14, H2BC17, H2BC26, H2BC3, H2BC5, H3-3B, H3C12, H3C13, H4C16, HACD3, HADHA, HAT1, HCFC1, HDAC1, HDAC4, HDAC6, HDGF, HDGFL2, HDLBP, HEXIM1, HINT1, HM13, HMBS, HMGA1, HMGB1, HMGB2, HMGB3, HMOX2, HNRNPA0, HNRNPA1, HNRNPA2B1, HNRNPC, HNRNPD, HNRNPF, HNRNPH1, HNRNPK, HNRNPL, HNRNPM, HNRNPU, HNRNPUL1, HNRNPUL2, HP1BP3, HPCAL1, HSD17B4, HSP90AA1, HSP90AB1, HSP90B1, HSPA1A, HSPA1B, HSPA2, HSPA4, HSPA4L, HSPA5, HSPA8, HSPA9, HSPB1, HSPD1, HSPE1, HSPH1, HTATSF1, HUWE1, HYOU1, IDH1, IFI16, IGBP1, IL18, ILF3, ILKAP, IMMT, INTS10, INTS12, INTS15, IPO7, IQGAP1, IRF2BP1, IRF2BP2, IRS4, ITGB1, ITIH2, ITPR3, ITPRID2, JMJD1C, JPT1, JPT2, KBTBD2, KDM2B, KDM3B, KGD4, KHDRBS1, KHSRP, KIF1C, KIF23, KIF2A, KIF5B, KNOP1, KPNA1, KPNA6, KRI1, KRT1, KRT18, KRT6A, KRT7, KRT8, KRT81, KTN1, KYNU, LACTB, LAMB1, LANCL1, LARP1, LARP7, LARS1, LASP1, LDHA, LDHB, LENG8, LIG1, LIG3, LIMA1, LIMCH1, LMNA, LMO7, LPP, LRPPRC, LRRC59, LRRFIP1, LSM14A, LSM6, LSR, LXN, LYAR, LYPLAL1, MACF1, MACROH2A1, MAD1L1, MAFK, MAGED2, MAGOH, MAGOHB, MANF, MAP1B, MAP2K4, MAP2K6, MAP4, MAP7, MAPRE1, MAPRE3, MATR3, MAVS, MBD2, MBD3, MCRIP2, MCTS1, MDH1, MDH2, MECP2, MED1, MED12, MED14, MED27, METTL16, METTL5, MFAP1, MGA, MGST1, MIF, MISP, MKI67, MLH1, MORC2, MOSPD3, MPHOSPH6, MPRIP, MRE11, MSH2, MSH6, MSL1, MSN, MTA1, MTA2, MTDH, MTHFD1, MTMR12, MTREX, MX1, MYBBP1A, MYG1, MYH9, MYL6, MYL6B, MYOF, NAA50, NACA, NANS, NAP1L1, NAP1L4, NASP, NAT10, NBN, NCAPD2, NCBP1, NCBP2, NCDN, NCKAP1, NCOA2, NCOA6, NCOR1, NCOR2, NECAP1, NECAP2, NELFA, NELFE, NFIA, NFIC, NHEJ1, NHLRC2, NIFK, NIPBL, NKAP, NME2, NOC2L, NOC4L, NOL6, NOLC1, NONO, NOP14, NOP2, NOP56, NOP58, NOP9, NOSIP, NPM1, NQO1, NSD2, NSD3, NSF, NSFL1C, NSMCE4A, NSRP1, NSUN2, NUB1, NUCKS1, NUCLEOLIN, NUDC, NUDT21, NUMA1, NUP133, NUP153, NUP50, NUP98, NVL, NXF1, OAS3, OBI1, OCIAD1, OCRL, OGDH, OGT, OLA1, ORC2, ORC4, P4HB, PABPC1, PABPN1, PACS1, PAF1, PAFAH1B1, PAGR1, PAICS, PAK2, PAPSS1, PARK7, PARN, PARP1, PATL1, PAWR, PAXX, PCBP1, PCBP2, PCMT1, PCNA, PCNP, PCYOX1, PCYT1A, PDAP1, PDCD5, PDE4D, PDIA3, PDIA4, PDIA6, PDLIM1, PDLIM5, PDLIM7, PDS5A, PDZD8, PEAK1, PELP1, PES1, PFDN4, PFKL, PFKM, PFKP, PFN1, PGAM1, PGD, PGK1, PGM2, PGRMC2, PHB1, PHC2, PHC3, PHF10, PHF20L1, PHF23, PHF5A, PHF6, PHIP, PHLDB2, PIK3C2A, PKM, PKN2, PLA2G4A, PLEC, PLIN3, PLOD2, PLS3, PML, PNKP, PNPT1, POGZ, POLD3, POLDIP3, POLR1G, POLR2A, POM121, POM121C, POR, POTEF, PPA1, PPA2, PPAN, PPHLN1, PPIA, PPIB, PPIL2, PPIL4, PPME1, PPP1CA, PPP1CB, PPP1R11, PPP1R12A, PPP1R14A, PPP1R14B, PPP1R8, PPP2R2A, PPP2R5D, PPP4R3A, PPWD1, PQBP1, PRC1, PRCC, PRDM2, PRDX1, PRDX6, PRKAR2A, PRKCSH, PRKDC, PRMT1, PRMT5, PRP4K, PRPF3, PRPF38B, PRPF4, PRPF8, PRR12, PRRC2C, PSIP1, PSMA1, PSMA3, PSMA4, PSMA6, PSMA7, PSMB1, PSMB3, PSMC1, PSMC2, PSMD9, PSME1, PSME2, PSME3IP1, PSPC1, PTBP1, PTBP3, PTGES3, PTGR1, PTPN2, PTPN23, PUF60, PUM3, PUS7, PWWP2B, PYGB, PYGL, QRICH1, QSER1, RAB11A, RAB11FIP1, RAB1A, RAB3GAP2, RACGAP1, RAI1, RALY, RAN, RANBP2, RB1, RBBP4, RBBP6, RBM10, RBM14, RBM15, RBM17, RBM22, RBM25, RBM27, RBM28, RBM33, RBM39, RBMX, RCC2, RCOR1, RCOR3, RDX, RECQL, REEP5, RFC1, RFC4, RGS10, RIC8A, RIF1, RNASEH2B, RNF113A, RNF213, RNMT, RPA1, RPAIN, RPF2, RPL10, RPL10A, RPL11, RPL12, RPL13, RPL13A, RPL14, RPL17, RPL18, RPL18A, RPL19, RPL22, RPL23, RPL23A, RPL24, RPL26, RPL27, RPL27A, RPL28, RPL29, RPL3, RPL30, RPL31, RPL32, RPL34, RPL35, RPL36A, RPL36AL, RPL4, RPL5, RPL6, RPL7, RPL7A, RPL8, RPLP2, RPN1, RPP38, RPS10, RPS11, RPS12, RPS13, RPS14, RPS15A, RPS16, RPS17, RPS19, RPS2, RPS20, RPS21, RPS23, RPS24, RPS25, RPS29, RPS3, RPS3A, RPS4X, RPS5, RPS6, RPS7, RPS8, RPS9, RPSA, RRBP1, RREB1, RRP12, RRP15, RRP7A, RRP8, RRP9, RRS1, RSF1, RSL1D1, RTF1, RTF2, RTN4, RUVBL2, S100A10, S100A11, S100A16, S100A4, S100A6, SAE1, SAFB, SAFB2, SAMD4B, SAMHD1, SAP30BP, SARNP, SART1, SART3, SBDS, SEC22B, SEC24B, SELENOH, SEPTIN7, SEPTIN9, SERBP1, SERPINB1, SERPINB3, SET, SETD2, SF1, SF3A1, SF3B1, SFN, SFPQ, SGCE, SH3GL1, SH3KBP1, SH3PXD2B, SHANK2, SIN3A, SIN3B, SIPA1L3, SKIC2, SKIL, SKP1, SLC25A3, SLC25A5, SLC25A6, SLC27A2, SLC3A2, SLC4A1AP, SLK, SLTM, SMARCA1, SMARCA5, SMARCC1, SMARCC2, SMARCD1, SMC1A, SMC3, SMC5, SMN2, SNRNP40, SNRPA, SNRPA1, SNRPB, SNRPB2, SNRPC, SNRPE, SNRPG, SNRPN, SNU13, SNW1, SNX1, SNX12, SNX2, SNX6, SNX9, SON, SPAG7, SPAG9, SPEN, SPIN1, SPTAN1, SPTBN1, SRBD1, SRP14, SRP68, SRPK1, SRRM1, SRRM2, SRSF2, SRSF4, SRSF6, SRSF7, SS18L1, SSB, SSRP1, STAT1, STAT2, STAT6, STIM1, STIP1, STMN1, STMN2, STOM, STRN, STRN3, STT3B, STX5, SUB1, SUGP2, SUMO2, SUPT16H, SUPT5H, SUZ12, SYMPK, SYNCRIP, SYNPO, SYVN1, TACC2, TAF15, TAF3, TAGLN2, TALDO1, TANGO6, TARDBP, TARS1, TBC1D17, TBC1D5, TBCA, TBCB, TCEA1, TCF20, TCOF1, TCP1, TECR, TERF2, TERF2IP, TES, TEX10, TFIP11, TGM2, THOC2, THOC5, THRAP3, THUMPD1, THYN1, TJP1, TKT, TLE1, TLE3, TLN1, TMEM230, TMOD3, TMPO, TNFAIP2, TOMM34, TOMM70, TOP1, TOP2A, TOP2B, TOX4, TP53BP1, TPD52, TPD52L1, TPD52L2, TPI1, TPM2, TPM4, TPR, TRA2A, TRA2B, TRAP1, TRIM22, TRIM25, TRIM33, TRIP12, TRIP4, TRIR, TRMT1L, TSLIG2, TSLIG3A, TSNAX, TSPYL5, TSSC4, TUBA1B, TUBB, TUBB4B, TUFM, TXN, TXNRD1, U2AF2, U2SURP, UBA1, UBA52, UBE2E1, UBE2I, UBE2K, UBE2N, UBE2T, UBE2V2, UBFD1, UBR3, UCHL1, UGDH, UGP2, UIMC1, UNC45A, UPF1, URI1, USP3, USP47, USP7, UTP3, VAPA, VAPB, VARS1, VASP, VCL, VCP, VDAC3, VIM, VIRMA, VPS11, VPS13C, VPS33A, VPS33B, VTA1, WAPL, WBP11, WBP4, WDHD1, WDR12, WDR43, WDR44, WDR77, WIZ, XPC, XPO5, XRCC1, XRCC4, XRCC5, XRCC6, YBX3, YKT6, YLPM1, YTHDC1, YWHAB, YWHAE, YWHAG, YWHAQ, YWHAZ, ZBTB7A, ZBTB7B, ZC3H18, ZC3H4, ZC3HAV1, ZC3HC1, ZFP91, ZFR, ZMAT2, ZMYM2, ZMYM4, ZMYND8, ZNF148, ZNF207, ZNF280C, ZNF326, ZNF512B, ZNF592, ZNF598, ZNF609, ZNF638, ZNF652, ZNF687, ZNF800, ZNF827, ZRANB2, ZYX

Column: 41598_2025_9937_MOESM3_ESM.xlsx-List_of_succinylation_sites-Unnamed_4
Genes (1216): AARS1, ABCB10, ABCB7, ABCD3, ABCF2, ABHD10, ABHD11, ACAA1, ACAA2, ACAD10, ACAD9, ACADM, ACADSB, ACADVL, ACAT1, ACLY, ACO1, ACO2, ACOT1, ACOT13, ACOT7, ACOT8, ACOT9, ACOX1, ACSF2, ACSF3, ACSL1, ACSL3, ACSS1, ACTB, ACTN1, ACTN4, ACTR10, ACTR2, ACTR3, ADH1C, ADH5, ADNP2, ADPRS, AFG3L2, AFP, AGFG1, AGK, AGR2, AHCY, AHNAK, AHNAK2, AHSA1, AIFM1, AIMP1, AK1, AK2, AK3, AK4, AKR1B1, AKR1B10, AKR1B15, AKR1C1, AKR1C2, AKR1C3, AKR7A2, ALB, ALCAM, ALDH18A1, ALDH1A1, ALDH1B1, ALDH2, ALDH3A1, ALDH3A2, ALDH3B1, ALDH4A1, ALDH5A1, ALDH6A1, ALDH7A1, ALDH9A1, ALDOA, ALDOC, ANO10, ANP32A, ANP32B, ANXA1, ANXA10, ANXA11, ANXA2, ANXA3, ANXA4, ANXA5, ANXA7, ANXA8, AP1M1, AP2A1, AP2M1, APEX1, APMAP, APRT, ARHGDIA, ARL6IP1, ARL6IP5, ARL8A, ARL8B, ARPC1B, ARPC2, ARPC3, ARPC4, ARPC5, ASMTL, ASPH, ATAD3A, ATIC, ATL3, ATP1A1, ATP1B1, ATP2A2, ATP5F1A, ATP5F1B, ATP5F1C, ATP5F1D, ATP5F1E, ATP5MG, ATP5MJ, ATP5PB, ATP5PD, ATP5PF, ATP5PO, ATPAF2, AUH, B2M, BANF1, BASP1, BAX, BCAP31, BCAT2, BCKDHA, BCKDHB, BCKDK, BCO2, BCS1L, BLVRA, BLVRB, BOLA2B, BPHL, BSG, BTF3, C10orf67, C16orf46, C1QBP, CA12, CA5B, CACYBP, CAD, CALD1, CALM1, CALM2, CALM3, CALR, CALU, CAMK2D, CAND1, CANX, CAP1, CAPG, CAPN1, CAPN2, CAPNS1, CAPZA1, CAPZA2, CAPZB, CARS1, CARS2, CAST, CAT, CAVIN1, CBR1, CBR4, CBX3, CCDC144A, CCDC51, CCDC90B, CCT2, CCT3, CCT4, CCT5, CCT6A, CCT7, CCT8, CD44, CD46, CD55, CD59, CD9, CDC42, CEP152, CFL1, CHCHD3, CHORDC1, CISD1, CISD2, CISD3, CKAP4, CKAP5, CLASP1, CLIC1, CLPP, CLPX, CLTA, CLTC, CLTCL1, CLYBL, CNBP, CNOT8, CNP, CNTN1, COASY, COLGALT1, COMT, COPA, COPB2, COPE, COPG2, COPZ1, COQ9, CORO1C, COTL1, COX4I1, COX5A, COX5B, COX6B1, COX6C, COX7A2L, COXFA4, CPOX, CPS1, CPT1A, CPT2, CRAT, CRYZ, CS, CSDE1, CSE1L, CSNK2A2, CSRP1, CST1, CSTB, CTH, CTNNA1, CTPS1, CTSB, CTSC, CTSD, CTSL, CTTN, CYB5A, CYB5B, CYB5R3, CYC1, CYCS, CYP24A1, D2HGDH, DAP3, DARS1, DARS2, DAZAP1, DBI, DBT, DCTN1, DCTN2, DCXR, DDOST, DDRGK1, DDT, DDX1, DDX17, DDX39A, DDX39B, DDX3X, DDX4, DDX5, DECR1, DGUOK, DHRS2, DHRS4, DHTKD1, DHX15, DHX30, DHX9, DLAT, DLD, DLST, DNAJA1, DNAJA3, DNAJB11, DNAJC19, DNM1, DOCK9, DPYSL2, DSP, DSTN, DTX3L, DTYMK, DYNC1H1, DYNC1I2, DYNC1LI2, DYNLL1, EARS2, ECH1, ECHDC1, ECHS1, ECI1, ECI2, ECPAS, EDF1, EEF1A1, EEF1A2, EEF1B2, EEF1D, EEF1E1, EEF1G, EEF2, EHHADH, EHMT1, EIF1AX, EIF2AK2, EIF2S1, EIF2S2, EIF2S3, EIF3B, EIF3C, EIF3D, EIF3I, EIF4A1, EIF4G1, EIF5A, ELAC2, ELAVL1, ELOB, ELOC, ENO1, ENO3, ENTPD5, EPB41L1, EPHX1, EPHX2, EPRS1, ERGIC1, ERH, ERLIN1, ERLIN2, ERMP1, ERO1A, ERP29, ERP44, ESD, ESYT1, ETFA, ETFB, ETHE1, EZR, FABP5, FAHD1, FAHD2A, FAM185A, FARSB, FASN, FASTKD1, FDPS, FDX1, FDXR, FECH, FGA, FH, FKBP11, FKBP1A, FKBP2, FKBP3, FKBP4, FKBP9, FLNA, FLNB, FLOT1, FMC1, FSCN1, FTL, FUBP1, FUS, FXR2, G6PD, GADD45GIP1, GALNT2, GANAB, GAPDH, GARS1, GATD3, GATM, GBE1, GCDH, GCN1, GDI1, GDI2, GFM2, GGT1, GHITM, GLB1, GLDC, GLO1, GLRX, GLS, GLUD1, GLUD2, GNAI2, GNB2, GOT2, GPD2, GPI, GPX1, GRHPR, GRPEL1, GSR, GSS, GSTK1, GSTO1, GSTZ1, H1-4, H2AC12, H2AC14, H2AC17, H2AC19, H2AC20, H2AC25, H2AC6, H2AC7, H2AC8, H2AJ, H2BC12, H2BC12L, H2BC13, H2BC14, H2BC17, H2BC5, H3-3B, H3C12, H3C13, H4C16, HACD3, HADH, HADHA, HADHB, HAGH, HARS1, HARS2, HDGF, HDGFL3, HDHD2, HDHD3, HDLBP, HEXB, HIBADH, HIBCH, HINT1, HINT2, HK1, HKDC1, HLA-A, HM13, HMGB1, HMGCL, HNRNPA0, HNRNPA1, HNRNPA2B1, HNRNPA3, HNRNPAB, HNRNPC, HNRNPD, HNRNPDL, HNRNPF, HNRNPH1, HNRNPH3, HNRNPK, HNRNPL, HNRNPM, HNRNPR, HNRNPU, HP1BP3, HSD17B10, HSD17B11, HSD17B12, HSD17B4, HSDL2, HSP90AA1, HSP90AB1, HSP90B1, HSPA1A, HSPA1B, HSPA1L, HSPA2, HSPA4, HSPA4L, HSPA5, HSPA8, HSPA9, HSPB1, HSPD1, HSPE1, HSPH1, HTATIP2, HYOU1, IAH1, IARS1, IARS2, IBA57, IDE, IDH1, IDH2, IDH3A, IDH3B, IDH3G, IDI1, IFIH1, IKBIP, IL18, IL9, ILF3, IMMT, IMPDH2, INF2, INPPL1, IQGAP1, ITGA3, ITGB1, ITGB4, IVD, JMJD1C, KARS1, KGD4, KHDRBS1, KHSRP, KIF27, KNOP1, KPNB1, KRT1, KRT10, KRT14, KRT18, KRT6A, KRT7, KRT76, KRT8, KRT85, KRT9, KYNU, L2HGDH, LACTB, LACTB2, LANCL1, LAP3, LARS1, LARS2, LASP1, LDHA, LDHB, LETM1, LGALS1, LGALS3, LHPP, LMAN1, LMAN2, LMNA, LMNB1, LMNB2, LOC102724023, LONP1, LPCAT1, LRPAP1, LRPPRC, LRRC59, LRRFIP1, LSM6, LTA4H, LXN, LYPLA1, LYPLAL1, LYRM4, M6PR, MACF1, MACROH2A1, MACROH2A2, MAIP1, MANF, MAP1B, MAP1LC3B, MAP1LC3B2, MAP2K6, MAPRE1, MARS2, MAT2A, MATR3, MAVS, MCCC1, MCEE, MCU, MCUB, MDH1, MDH2, ME1, ME2, ME3, MECR, MEN1, MESD, MGME1, MGST1, MGST3, MIA3, MIF, MIX23, MLEC, MLYCD, MMAB, MMGT1, MMUT, MPC1, MPRIP, MPV17, MRM3, MRPL11, MRPL12, MRPL14, MRPL15, MRPL16, MRPL17, MRPL19, MRPL21, MRPL22, MRPL27, MRPL28, MRPL32, MRPL33, MRPL37, MRPL38, MRPL39, MRPL41, MRPL45, MRPL46, MRPL47, MRPL53, MRPL58, MRPS14, MRPS15, MRPS17, MRPS18A, MRPS18B, MRPS18C, MRPS2, MRPS22, MRPS23, MRPS25, MRPS26, MRPS27, MRPS31, MRPS35, MRPS5, MRPS7, MRPS9, MSN, MT-ATP6, MT-ATP8, MTHFD1, MTHFD1L, MTHFD2, MTHFS, MTPAP, MUC5B, MVP, MX1, MYDGF, MYEF2, MYH9, MYL6, MYO1C, MYO1E, MYOF, NADK2, NAMPT, NAP1L1, NARS2, NAV2, NAXE, NCEH1, NDUFA10, NDUFA12, NDUFA13, NDUFA2, NDUFA5, NDUFA7, NDUFA8, NDUFA9, NDUFAB1, NDUFAF6, NDUFB3, NDUFB4, NDUFB6, NDUFB9, NDUFS1, NDUFS3, NDUFS4, NDUFS5, NDUFV1, NDUFV2, NEDD8, NFS1, NIBAN2, NIPSNAP1, NIPSNAP2, NIPSNAP3A, NIT1, NIT2, NLN, NLRX1, NME1, NME2, NME4, NNMT, NNT, NONO, NOP10, NPEPPS, NPLOC4, NPM1, NQO1, NR2C2, NSUN4, NT5C, NT5DC3, NT5E, NTPCR, NUBPL, NUCLEOLIN, NUDC, NUDT16L1, NUDT21, NUDT5, NUDT8, NUDT9, NUP205, NUP214, OAS3, OAT, OCIAD1, OGDH, OSGEPL1, OTUB1, OXCT1, OXSM, P4HA1, P4HA2, P4HB, PA2G4, PABPC1, PAFAH1B1, PAFAH1B2, PAICS, PARK7, PARP1, PAXX, PC, PCBP1, PCBP2, PCCA, PCCB, PCK2, PCNA, PDCD5, PDCD6IP, PDE12, PDHA1, PDHB, PDHX, PDIA3, PDIA4, PDIA6, PDLIM1, PDLIM5, PDPR, PEBP1, PFAS, PFDN2, PFDN5, PFDN6, PFKM, PFKP, PFN1, PGAM1, PGAM5, PGD, PGK1, PGM1, PGRMC1, PGRMC2, PHB1, PHB2, PHF5A, PITRM1, PKLR, PKM, PKN3, PLA2G4A, PLEC, PLGRKT, PLOD2, PLPBP, PLS3, PMPCA, PMPCB, PNPO, PNPT1, POLDIP2, POLR1A, POLR3A, POLRMT, PON2, POR, POTEF, PPA1, PPA2, PPCS, PPIA, PPIB, PPIF, PPP1CB, PPP1CC, PPP2CB, PPP2R1A, PRAF2, PRDX1, PRDX3, PRDX4, PRDX5, PRDX6, PRKAA1, PRKCI, PRKCSH, PRKDC, PRMT1, PRMT5, PRORP, PRP4K, PRPF19, PRPS1, PRRC1, PSAP, PSMA1, PSMA2, PSMA3, PSMA4, PSMA5, PSMA6, PSMA7, PSMB1, PSMB10, PSMB2, PSMB3, PSMB4, PSMB7, PSMB9, PSMC1, PSMC2, PSMC6, PSMD12, PSMD13, PSMD14, PSMD2, PSMD6, PSMD7, PSMD8, PSME1, PSME2, PSME3, PSMG4, PTBP1, PTBP3, PTCD3, PTGES2, PTGES3, PTGR1, PTPA, PTPMT1, PTRHD1, PUF60, PUS1, PYCR2, PYGB, QARS1, QDPR, QRICH2, RAB11A, RAB13, RAB1A, RAB21, RAB2A, RAB35, RAB5A, RAB5B, RAC1, RACK1, RAD23B, RAE1, RALY, RAN, RANBP1, RAP1B, RARS1, RARS2, RBMX, RCN1, RDH11, RDX, REEP5, REXO2, RHOT1, RIDA, RMND1, RPL10, RPL10A, RPL11, RPL12, RPL13, RPL13A, RPL14, RPL15, RPL17, RPL18, RPL18A, RPL19, RPL21, RPL22, RPL22L1, RPL23, RPL23A, RPL24, RPL26, RPL27, RPL27A, RPL28, RPL29, RPL3, RPL30, RPL31, RPL32, RPL34, RPL35, RPL35A, RPL38, RPL4, RPL5, RPL6, RPL7, RPL7A, RPL8, RPLP0, RPLP2, RPN1, RPN2, RPS10, RPS11, RPS12, RPS13, RPS14, RPS15A, RPS16, RPS17, RPS18, RPS19, RPS2, RPS20, RPS21, RPS23, RPS25, RPS27A, RPS28, RPS29, RPS3, RPS3A, RPS4X, RPS4Y1, RPS5, RPS6, RPS7, RPS8, RPS9, RPSA, RRBP1, RTN4, RTRAF, RUVBL2, S100A10, S100A11, S100A4, S100A6, S100P, SAR1A, SARNP, SARS2, SCFD1, SCP2, SDHA, SDHB, SEC22B, SEC24A, SEC31A, SEC61A1, SEPTIN7, SEPTIN9, SERPINB1, SERPINB3, SERPINH1, SET, SF1, SFN, SFPQ, SFXN3, SFXN4, SHMT2, SKP1, SLC25A1, SLC25A11, SLC25A12, SLC25A13, SLC25A20, SLC25A22, SLC25A24, SLC25A3, SLC25A4, SLC25A5, SLC25A51, SLC25A52, SLC25A6, SLC27A2, SLC30A9, SLC3A2, SLC7A5, SLIRP, SMC2, SMC6, SND1, SNRNP200, SNRNP70, SNRPB, SNRPB2, SNRPF, SNU13, SNX3, SNX6, SOD1, SOD2, SPATA20, SPCS2, SPCS3, SPR, SPRYD4, SPTAN1, SPTBN1, SQOR, SRP14, SRP72, SRP9, SRPRB, SRSF1, SRSF2, SRSF3, SRSF6, SRSF7, SSB, SSBP1, SSR2, SSRP1, ST13, STAT1, STIP1, STMN1, STOML2, STRAP, STRN, SUB1, SUCLA2, SUCLG1, SUCLG2, SUMO2, SUMO3, SUPV3L1, SYNCRIP, SYTL4, TAF1, TAF1A, TAF1L, TALDO1, TARDBP, TARS1, TARS2, TATDN1, TBCA, TBCB, TCP1, TECR, TERF2IP, TFAM, TFB2M, TFG, TFRC, TGM2, THEM4, THG1L, TIMCC, TIMM13, TIMM44, TIMM50, TIPRL, TKT, TLN1, TMED10, TMED4, TMED7, TMED9, TMEM106B, TMEM109, TMEM126A, TMEM186, TMEM230, TMEM256, TMEM97, TMX1, TMX2, TOMM40, TOMM70, TOP1, TPD52L2, TPI1, TPM2, TPM4, TPT1, TRAP1, TRAPPC10, TRIM25, TRIM28, TRMT10C, TSLIG3A, TST, TUBA1A, TUBA4A, TUBB, TUBB3, TUBB4B, TUFM, TWF2, TXN, TXNDC17, TXNDC5, TXNRD1, TXNRD2, U2AF1, UBA1, UBA2, UBA52, UBE2I, UBE2L3, UBE2M, UBE2N, UBE2V1, UBE2V2, UCHL1, UGDH, UGGT1, UGP2, UMPS, UQCRB, UQCRC1, UQCRC2, UQCRFS1, UQCRH, UQCRQ, USO1, USP14, VAPA, VAT1, VBP1, VCL, VCP, VDAC1, VDAC3, VIM, VPS13A, VPS26C, VPS45, VWA8, WARS1, WDR1, WDR43, WNK1, XPNPEP1, XPNPEP3, XPO1, XPO5, XPO7, XRCC5, XRCC6, YARS1, YARS2, YBX1, YWHAB, YWHAE, YWHAG, YWHAQ, YWHAZ, ZFHX4, ZMPSTE24, ZNF25, ZNF638, ZNF687
